Gene lists read by software from the paper's tables and supplementary files (Rummagene). Names were converted to human gene symbols, whatever the organism studied; row order is not kept.

Genes (5): UPF1 SURF2 PSMD7 SF3B1 GAPDH
Column: 13059_2020_2240_MOESM11_ESM.xlsx-Table_S11-Supplimentary_Table_11_Primers_used_for_RT-PCR_analysis
Caption: Technologies. Primers were designed using Primer3 Plus [70] and are listed in Additional file **11**  Additional file 11: Table S11. Primers used for RT-PCR analysis

Genes (5): HYCC1 KRT7 SUN1 RRBP1 ESYT2
Column: 13059_2020_Article_2240.nxml--Gene_symbol
Caption: peptides that were identified from the aberrant splicing isoforms and frameshift mutations, we immunized HLA-A**2**  Peptide sequences tested using ELISpot assayNDST1ARL8BSENP2CEACAM6ERO1AHOOK2MCEEPKMSCGB3A2SELENBP1TMC4TMEM45ATUFMUQCRB

Genes (14): MCEE SCGB3A2 TMC4 SELENBP1 ARL8B HOOK2 TUFM NDST1 TMEM45A SENP2 ERO1A PKM UQCRB CEACAM6
Column: 13059_2020_Article_2240.nxml--gene

Paper: PMC7780684
